Gene lists read by software from the paper's tables and supplementary files (Rummagene). Names were converted to human gene symbols, whatever the organism studied; row order is not kept.

Genes (26): ARFGAP1 ARHGAP44 ATP5MK CAPN15 CDC20B CDC5L CIT CSK DENND4A DNAJC5 FASTKD2 HOXC5 HS3ST3A1 KAT2B LRWD1 MGAT5 NSRP1 PDHX RBBP8 ROR2 RXRA SLIT3 SORCS2 TAF1D UCKL1 WDR26
Column: pone.0129023.s028.xls-Sheet1-Unnamed_10
Caption: differences (F ST > 0.3), 65 variants from 59 miRNAs showed continental specific differences (**S3 Table**)  Highly differentiated miRNAs among human populations.(XLS)  Click here for additional data file

Paper: PMC4460046
